Paper: PMC10583573
Source: Rummagene, which extracts columns of genes from supplementary tables. Genes are given as human symbols even where the study used another organism, and not in the table's order.

Column: fnins-17-1172016.nxml--Protein
Caption: nervous system clinical manifestations (Jaeken and Matthijs, 2001; Freeze et al., 2014, 2015) (see **Table 1**)  Trafficking-related structural proteins and enzymes found mutated in neurodevelopmental disordersStructural proteinsTRAPPC9TRAPPC12TRAPPC6BCDC42LGALS3BPGM130RABsVPS13BARF1ARF(3)ARFGEFCOG complexEnzymesDPM2ALG1ALG3ALG11SLC35APOMT1, POMT2
Genes (12): VPS13B, DPM2, TRAPPC6B, ALG3, ARF1, LGALS3BP, CDC42, GOLGA2, TRAPPC9, ALG1, ALG11, TRAPPC12
